Paper: PMC9122932 (part 22 of 23)
Gene lists read by software from the paper's tables and supplementary files (Rummagene). Names were converted to human gene symbols, whatever the organism studied; row order is not kept.

Column: 41598_2022_12610_MOESM2_ESM.xlsx-Supplementary_Table_S14-Unnamed_86
Caption: of patients in the BKT cohort are shown in Table 1 and Supplementary Table **S1**  Supplementary Tables
Genes (78): SNAP25, KLKB1, OTOF, ADAM20, EPPK1, CHD1L, ESYT1, TRAF3IP3, ESS2, WDR45, LSG1, SEMA3E, DDX25, TXNDC9, NOP16, LY86, TMEM184C, CD101, SPAG7, HEATR1, TRIM32, RAP1GAP2, MAT1A, MT1M, NCR1, SLC14A1, DMAC2, ABCA6, LBP, FARS2, MYOZ1, NECAP2, ITIH2, FXR1, PTPRR, TNFRSF12A, OLAH, MSI1, MYH13, HNRNPA0, ZNF211, PGAP1, AURKA, FASLG, GMNN, UNG, XYLT1, GTF2H5, ITIH3, ADCK2, MYT1, SART3, ATG3, NRBP1, CLDN14, STAT5A, ARHGEF12, FBXO40, CALCOCO2, LAX1, MS4A4A, RAMP3, PPEF2, MORF4L2, STK25, LILRA1, STAB1, TUBG2, SOX13, CNIH4, SEC16A, ADAM21, UBA2, ZBTB17, CDC37, SIX1, PCDHGA9, ESRP1

Column: 41598_2022_12610_MOESM2_ESM.xlsx-Supplementary_Table_S14-Unnamed_87
Caption: of patients in the BKT cohort are shown in Table 1 and Supplementary Table **S1**  Supplementary Tables
Genes (70): PABPC4, LONRF3, UXT, IFI44, SEMA6B, LMTK1, CABP1, PREB, TREH, CTR9, ARHGEF12, KCNJ8, SPOCK3, MS4A4A, VPREB1, MRC2, EIF4E2, ARL2BP, STX3, OGFR, AHNAK, PVALB, RGS6, SPARC, TMEM50A, RGS19, RANBP3, EPN3, MTTP, KNG1, PRDM11, NUP210, PACS1, USP39, MBL2, PCGF3, TMPO, PRKACG, SNED1, PREPL, SLC12A8, GANAB, SPATA7, SNCG, NECAP2, ITIH3, RNF220, KLF15, GRAP2, RAD50, MYOZ2, PROZ, LAPTM4A, SEC61B, NUSAP1, FCER1A, UBE2D4, CUL1, LCAT, GLRX2, EXOC1, ZNF614, MORC2, USP34, KCNQ4, ZC3H7B, UFC1, SLC22A3, CHFR, BTBD7

Column: 41598_2022_12610_MOESM2_ESM.xlsx-Supplementary_Table_S14-Unnamed_88
Caption: of patients in the BKT cohort are shown in Table 1 and Supplementary Table **S1**  Supplementary Tables
Genes (74): ATG5, TAP1, LGALS4, ZNF592, GFPT2, PKNOX2, CLPB, SLC25A36, TMEM40, RGS9, PRND, ATXN10, SLAMF8, FNDC3A, GLT8D1, TRAPPC2L, C5orf15, ZNF34, LBP, PTGES3, ISG15, DPYSL4, TMEM59, PRL, VPS54, KNG1, CROCC, MIOS, MYLK, NEDD4L, KLRG1, BAIAP3, RAB3A, FCN1, ST8SIA3, LRPPRC, RWDD2B, CAMSAP1, CPAP, AHSP, ABCB9, RRP1, SORL1, MT1G, ZNF174, LYPLA1, AKAP13, TOR1AIP1, GREM1, SEC61A1, LILRB2, TCF25, OTOF, FBXO9, DERA, ATP6V1D, LMBR1L, USP1, SKIC3, KHK, SPP1, MACROH2A1, TIMM17A, PCDHGB5, DCTN2, PKP4, TAGLN, DNAJC13, TREM2, URB2, FBP2, TSEN34, MYCN, ASCC3

Column: 41598_2022_12610_MOESM2_ESM.xlsx-Supplementary_Table_S14-Unnamed_89
Caption: of patients in the BKT cohort are shown in Table 1 and Supplementary Table **S1**  Supplementary Tables
Genes (72): HTATIP2, KCTD2, CAMK1G, PRDM11, WDR41, TREM2, LCAT, URB2, NKAIN2, KALRN, DLGAP5, API5, NDUFAF1, OTUD4, PSMD14, CNOT1, ZBTB16, SYP, MT1M, PPM1F, LUC7L3, CARM1, CASZ1, SEC14L5, SCGN, RNF11, SLC13A2, METAP2, CDC123, MADCAM1, FCRL2, BAG3, MAN1A1, PITPNB, ATF6, ICMT, TBX2, ATP6V1H, TOMM20, CTDSP1, HDHD5, LECT2, ANKRD1, KIF23, CARS2, DTL, GREB1, NNMT, RGS7, FERMT1, PAPOLA, NR2F1, ANO2, VPS35L, MAPK12, ZBTB39, MPHOSPH6, GPRC5B, KLKB1, SST, ZFTA, POMT2, HS3ST3A1, SLC49A3, SCARF1, RTN3, STMN4, UPF2, TREX1, STK25, SLC35B1, IFT46

Column: 41598_2022_12610_MOESM2_ESM.xlsx-Supplementary_Table_S14-Unnamed_90
Caption: of patients in the BKT cohort are shown in Table 1 and Supplementary Table **S1**  Supplementary Tables
Genes (71): TOP3B, INTS15, LMOD1, CUL7, KCTD5, SF3A1, MYOZ1, KCNQ4, CD93, ENOSF1, SLC66A1, PRPF18, CDIPT, PKNOX2, ZNF174, MTTP, CLEC10A, RASL12, KIF17, TAC1, KDELR2, MAST1, TFPI, ZMPSTE24, ALDH1A2, EDC4, DNAI1, DLEC1, ZFYVE16, ZNF471, SPAG8, SUB1, MTCH1, ADCK2, BTBD1, SCN7A, SNPH, HRH4, NRBF2, YIPF4, TCN1, CNKSR1, PNMA2, HSD17B12, KAT5, MYT1, NCAPG2, LMCD1, GIPC1, KIF14, SNX17, TAGLN, RGS16, GAR1, GNG13, LGALS4, ZBTB39, ORM1, POGK, MT1F, FGFBP2, KNG1, SLC2A9, CLPP, MYO16, DENND1A, SEMA6B, EDIL3, KRT75, NCOR2, UBXN2B

Column: 41598_2022_12610_MOESM2_ESM.xlsx-Supplementary_Table_S14-Unnamed_91
Caption: of patients in the BKT cohort are shown in Table 1 and Supplementary Table **S1**  Supplementary Tables
Genes (70): NBPF4, ARPC2, RIC8A, DENR, SLC66A1, HAUS2, LSR, CER1, LILRA5, ZDHHC3, TMEM109, CDCA8, IPO7, MAN1A1, GIT2, DDX27, TLR1, FGL2, SKIC3, ACBD3, TIMM17A, COL5A3, MCF2L2, DSTN, ZBTB6, RORA, TM6SF1, TAF1B, MAPK8IP3, C11orf58, DCTN2, MYLK, MYOF, TLK1, NUDT9, GPR107, IQSEC2, CCL21, SGSM2, NMUR1, LBP, TGM2, POPDC2, MTCH1, GNLY, LIPC, MT1G, TSEN34, TAX1BP1, GDF5, PTP4A2, LYVE1, CRYZL1, SEC62, RNF144A, HAMP, RAB25, ACTR1B, MLH3, EMID1, GPR37L1, BCKDK, STAP1, CAMKK2, TBL1X, ZNF771, OTC, TRPC4AP, LRRC17, COMMD8

Column: 41598_2022_12610_MOESM2_ESM.xlsx-Supplementary_Table_S14-Unnamed_92
Caption: of patients in the BKT cohort are shown in Table 1 and Supplementary Table **S1**  Supplementary Tables
Genes (71): HNRNPA0, HPS6, LONRF3, MLLT11, FXYD7, DCLRE1B, THY1, LAPTM4A, H2BC17, MT1X, JMJD6, RHOF, RTN1, LILRB1, BTN3A3, TMEM33, RAD50, PWP1, ALDH6A1, ZEB2, HTATIP2, USP15, NSUN7, SEMG2, LCAT, DNASE2B, GPR68, ZFAND3, SOCS3, ZNHIT1, YAP1, STK16, MRPL20, DLEC1, TYR, TBXAS1, PAH, TECPR2, DIPK2B, TMEM185B, PICK1, MAN1A1, TNFRSF12A, MTCH2, NNMT, FGR, ZNF675, CCR2, NGLY1, TMPRSS11D, STAB1, CXCR6, TSPAN7, EIF2AK1, PITRM1, NOC2L, PLK4, MIIP, FANCI, HIBCH, ARFRP1, UBXN4, S100A14, AMOTL2, SNUPN, PSTPIP1, ARL8B, RNPS1, COMMD8, TBL2, WDR41

Column: 41598_2022_12610_MOESM2_ESM.xlsx-Supplementary_Table_S14-Unnamed_93
Caption: of patients in the BKT cohort are shown in Table 1 and Supplementary Table **S1**  Supplementary Tables
Genes (68): TTC27, TIMP1, RYR2, SPAG9, SIGLEC7, FOXD3, SI, NSUN3, OGDHL, MMRN2, CDIPT, TMEM59, SF3B2, MRPL3, SEC22A, ABI2, SCFD1, IL20RA, GIPC1, ZC3H15, LECT2, MYL9, ACTR1B, OPA3, SERPINA5, ZNF768, MT1F, HJURP, PLA2G6, TYRP1, RRS1, HNF1B, TMEM127, AHSA1, CUL7, TRPC3, ARPC1A, TMSB15A, ARPP21, MAOB, DLK2, CERT1, MBOAT7, CLPP, PKNOX2, MS4A4A, MORC1, ORM1, NEURL2, FPR1, CD300C, COPS6, PRKD2, SYNPO2L, NR2E3, MXRA8, CIAO1, TMEM70, CBX3, KLHL26, MTMR14, JMJD6, RUVBL1, NECAP2, LY86, HDAC7, FARP2, KLRG1

Column: 41598_2022_12610_MOESM2_ESM.xlsx-Supplementary_Table_S14-Unnamed_94
Caption: of patients in the BKT cohort are shown in Table 1 and Supplementary Table **S1**  Supplementary Tables
Genes (67): HPS6, SNX5, ARFRP1, LGALS4, LRRN3, FAM124B, MT1G, MAT1A, PJA2, RBM34, SCN1A, SSNA1, GORASP1, STAM2, LILRA1, CUL7, UBXN6, RAB35, IGF2BP3, CHD9, TMEM147, NR2F1, NKAIN2, ACTR10, PCK1, UBE2D4, CUX2, STMN2, HDHD5, WDR12, NIT2, TMSB10, TRAPPC3, ARL8B, MCM10, ZNF208, CD101, XYLB, OBSCN, CALCOCO2, ATP6V1D, PCSK6, ESYT1, NPTN, UBE2Z, FPR2, SLC5A4, OTC, LSM1, SPON2, WDR11, OLAH, WWP2, SEC63, TTC23, RCN3, FRS3, TRIM10, CBX6, ESS2, CD96, PABPC1, C1orf116, BFSP2, UBA7, NCKAP1, TIMP2

Column: 41598_2022_12610_MOESM2_ESM.xlsx-Supplementary_Table_S14-Unnamed_95
Caption: of patients in the BKT cohort are shown in Table 1 and Supplementary Table **S1**  Supplementary Tables
Genes (68): CLEC5A, RGS19, AP1M2, PABPC1L, PABPC4, ADAMTS12, SUSD4, SF3B4, TNS1, ERG28, KIF17, AIPL1, MAP3K13, ARMH3, LYVE1, HSPB7, HTATIP2, KCMF1, PCK1, KCNAB1, SCN2A, IPO7, SPATA7, SLC5A5, NAALADL1, MT1X, STUB1, ASPN, GRAP2, MYCT1, TMEM115, TNIP2, LIPC, ATP6V1H, SEC61A1, TGFB1I1, CENPN, MBL2, ZFTA, NKD1, IRS4, PAH, ZKSCAN3, ABCB1, OSBPL11, SIGLEC8, BTN2A1, ALPK3, ECPAS, MMP28, XPOT, LILRB3, PGRMC1, KLRG1, MRPS28, COLQ, FPR3, PLXNC1, POSTN, SLC38A7, RABGEF1, TOM1L2, LILRB1, ZC3H15, YKT6, VGF, ZMPSTE24, RRP1B

Column: 41598_2022_12610_MOESM2_ESM.xlsx-Supplementary_Table_S14-Unnamed_96
Caption: of patients in the BKT cohort are shown in Table 1 and Supplementary Table **S1**  Supplementary Tables
Genes (68): GLT8D1, SMC5, TGFB2, CHCHD2, SSX3, NOP10, ZFP30, USP36, IL17RC, ABCB4, MPIG6B, PGLS, TRIP4, PREB, LILRA2, GORASP2, MAN1A1, AKAP3, GIMAP4, SH3GL2, CABIN1, PAQR6, NUP210, LIPF, GIT1, TULP4, SPEG, SERPINA1, LYVE1, ZBED2, HMG20B, CD96, LONRF3, AP3B2, ATG5, SLCO5A1, LILRB2, TPM1, SUCLG1, RANBP9, STRAP, RNF34, PTGES3, MT1G, MAP7D3, RAX, WARS1, NMUR1, SEC61A1, PBK, ORM1, SERPINA5, RANBP3, BEX1, CD160, CCDC47, SEC61B, SCRG1, HPGDS, TXNL4B, HMGN4, NES, COPS6, STIP1, SLC6A1, YIPF2, TMBIM4, HKDC1

Column: 41598_2022_12610_MOESM2_ESM.xlsx-Supplementary_Table_S14-Unnamed_97
Caption: of patients in the BKT cohort are shown in Table 1 and Supplementary Table **S1**  Supplementary Tables
Genes (68): FRS2, PUF60, SLC35A5, PLA2G2A, PDIA6, TFG, STX8, SPC25, LILRB4, ADPGK, SERPINA1, TBL2, MRPL15, WDR11, MAT1A, BRSK2, MT1M, NUAK2, DOLK, FERRY3, TMED1, STUB1, RBM25, GFOD2, ZNF510, USP48, TNFRSF12A, PRMT8, GNLY, GALR2, OGDHL, PCSK6, UTP3, SLC6A11, METAP1, ELMO3, OGFR, TASL, PKNOX2, PCDHB3, TESK2, STYXL1, H6PD, ALX1, SLC1A6, REM1, ATF7, PCDH12, TOM1L2, COG4, GGA1, GLYAT, PCK1, HMGN4, NME5, FTO, MYL12A, UBXN6, COPS6, ABCC9, TPM2, TRPC4, RTN3, ATXN2L, GLIPR1, RGS9, GIMAP6, KLK14

Column: 41598_2022_12610_MOESM2_ESM.xlsx-Supplementary_Table_S14-Unnamed_98
Caption: of patients in the BKT cohort are shown in Table 1 and Supplementary Table **S1**  Supplementary Tables
Genes (65): TXLNA, GPNMB, DERA, TMEM126B, SPARCL1, OSBPL9, KERA, ZFTA, SLC6A1, CPSF4, EMILIN1, ABI2, MRPL9, RTN4, SLC13A2, WWP2, TNS4, SORBS2, ICMT, CEPT1, LYPLA2, MRPS28, NMUR1, DLGAP5, LEFTY1, ALDH6A1, PLVAP, MRS2, SPTBN5, PCNX2, WTAP, SERPINA4, PCCA, MTTP, BTBD1, GNG7, NGRN, SLC10A2, OPRD1, CDC123, SERPINF2, CXCR6, WDR47, SHQ1, CRISPLD2, F11R, ABCB1, PWP1, FBXL5, DKKL1, SLC35B1, TNFSF4, RPL13A, PODNL1, DPM1, AHCTF1, YAP1, HMGXB3, DNAJC12, FKBPL, DOT1L, UCP2, RAB35, SMC2, PADI2

Column: 41598_2022_12610_MOESM2_ESM.xlsx-Supplementary_Table_S14-Unnamed_99
Caption: of patients in the BKT cohort are shown in Table 1 and Supplementary Table **S1**  Supplementary Tables
Genes (65): NUP37, TOP3B, ARHGEF11, CPSF1, CDC37, ABCB4, MRPS16, VTI1B, CCNB2, ANKS1B, MRTFB, IGF2BP3, COPS8, AKAP13, CEACAM21, ARPC2, TMEM9B, SNRNP200, NAE1, CACNA1G, B3GNT4, CREB3L1, HAMP, PHF20L1, ADI1, SLC13A1, HMGN4, PCK1, CD2AP, TIMM17B, SNTG2, COLEC10, WT1, PRG4, NUDT9, YIPF2, FILIP1L, LILRA5, KIF21B, SERPINF2, TMEM115, TUSC2, NDOR1, POFUT2, MKRN2, PON1, UCHL1, PCP2, IFI44, CXCR6, CLEC4E, SRCAP, ZNF549, MT1F, TCEAL4, ADAMTS8, SLC8A1, IBTK, CLEC10A, PCDHB3, MYLK, MBTPS2, PPFIBP2, ALS2CL, GPR132

Column: 41598_2022_12610_MOESM2_ESM.xlsx-Supplementary_Table_S14-Unnamed_100
Caption: of patients in the BKT cohort are shown in Table 1 and Supplementary Table **S1**  Supplementary Tables
Genes (62): MT1G, NNMT, RDH11, CD160, STRAP, CNKSR1, KANK3, SSX5, DDX56, TMCC2, CDCA3, NID2, PZP, CLCA4, KCNAB2, JMJD6, GORASP2, HAMP, FAM107A, SLAMF8, PSMD14, ADM2, SERPINF1, SPIN1, ANGPTL7, FXYD1, MUL1, TREX1, VCAM1, PAX8, PODNL1, BET1L, GATD1, PGRMC1, CLEC1A, AMOTL2, SERP1, TAF1B, ISCU, STK25, GPR15, IQGAP2, ERLIN1, LMOD1, EID1, SERPINA1, ARC, INA, PCDHB8, RRH, CAMKK2, EIF2B5, SNAP25, PLXDC1, DDX19A, MRPL40, TIPRL, RRAS2, LYPD1, LONP1, TMEM33, GMEB1

Column: 41598_2022_12610_MOESM2_ESM.xlsx-Supplementary_Table_S14-Unnamed_101
Caption: of patients in the BKT cohort are shown in Table 1 and Supplementary Table **S1**  Supplementary Tables
Genes (61): BFAR, DNASE2B, NOP10, VPS33A, IFI44L, ARHGEF15, IGF2BP3, PILRB, TMEM184B, ECD, HDAC11, FSTL4, GABARAP, FUBP3, DYSF, RAB33A, AFG3L2, ZNF444, GPR171, GNLY, PLK4, TMED9, TAC1, SNCG, ORM1, GIT1, OLFML2A, CD160, SERPINA4, RPL36, CAPN10, GPR85, IFITM1, NTN1, SERPINA1, GNMT, PC, BTBD8, ZBTB7A, HS3ST3B1, SLC12A5, CCR9, CALCOCO2, SEC61G, PSTPIP1, ARHGEF16, CNPY2, NFASC, TSLIG3A, MAP7D3, PON1, FERRY3, TUSC2, KLRG1, GP6, SVEP1, GIMAP6, PCNX2, WNT5A, LILRB1, CCL16

Column: 41598_2022_12610_MOESM2_ESM.xlsx-Supplementary_Table_S14-Unnamed_102
Caption: of patients in the BKT cohort are shown in Table 1 and Supplementary Table **S1**  Supplementary Tables
Genes (58): OTC, ENTREP3, ADAM12, FHL5, MCTS1, CEP250, TM9SF1, RRAS2, GPR162, TUSC2, AGTPBP1, CSPP1, PMPCA, C19orf53, CD300C, PFN2, DOC2B, RPH3A, ABI1, FBXL8, CD96, BUB3, UBXN6, TCEAL4, LZTS1, TMEM127, SERPINF2, RALY, ABCC8, STX12, MRS2, NRXN3, TMEM87A, PCCA, ZZZ3, GPR18, PLA2G2A, POP4, HNRNPA0, RNF167, PXMP2, CIAO1, NSUN3, GAS7, PDCD10, NBAS, TLL2, CLEC1B, POLR1G, CXCR6, CORO7, GMPR2, FNDC8, YAP1, KLHL1, SLC2A2, TMED9, SULF1

Column: 41598_2022_12610_MOESM2_ESM.xlsx-Supplementary_Table_S14-Unnamed_103
Caption: of patients in the BKT cohort are shown in Table 1 and Supplementary Table **S1**  Supplementary Tables
Genes (58): CDIPT, ACTR10, PARK7, MXRA5, PIR, SLC6A1, ZNF446, ICOS, CUX2, DIDO1, PRDX4, TINF2, ELOVL1, FRMPD4, NRXN1, REEP1, PAH, VENTX, IL17RC, UBXN6, SPIN1, PCK1, CD93, ASPN, IKZF3, VAMP2, ALG5, ADAM30, ERP29, CD101, ATP1B4, HAMP, RARRES2, DCAF7, MFAP5, CLEC3B, DBF4, GPR183, PIWIL4, WDR46, COMMD4, NLGN1, LIMD2, LILRA1, BCL2L11, TTLL5, FXYD1, SERPINF2, TAOK3, ARHGEF15, DHRS7B, ADAM19, ERAL1, PCDH12, LAX1, PIAS3, LMOD1, TCTN2

Column: 41598_2022_12610_MOESM2_ESM.xlsx-Supplementary_Table_S14-Unnamed_104
Caption: of patients in the BKT cohort are shown in Table 1 and Supplementary Table **S1**  Supplementary Tables
Genes (57): TM9SF1, MMRN1, CPSF7, ST7L, ENPP1, DNASE2B, PON1, SNW1, FZD7, PCOLCE2, UBIAD1, OASL, GPR63, KCMF1, RABGEF1, ATXN10, SYP, CLDN14, LBX1, TCTN3, TMX1, RBP4, CD160, SEZ6L, DNAJC28, AAK1, KDELR1, SLC7A2, GMPPA, TNNT2, CZIB, STIP1, SLC30A5, TNFSF10, BIN2, SERP1, LILRB3, LRRC15, ATG5, SERPINA5, ARPC4, CYTH4, PLA2G4F, METAP2, SPEN, SP140, N4BP3, GPR65, SF3B4, EXOC1, IL17RC, GABBR2, ATP10B, IFT25, TTLL5, GRAP2, DLEC1

Column: 41598_2022_12610_MOESM2_ESM.xlsx-Supplementary_Table_S14-Unnamed_105
Caption: of patients in the BKT cohort are shown in Table 1 and Supplementary Table **S1**  Supplementary Tables
Genes (58): PADI4, TSLIG3A, SHANK1, ATG5, STAB1, ACSBG1, AGGF1, NAALADL1, NCKIPSD, SPOCK2, SLC22A1, SERPINA1, LRRC15, CAPN10, ANKRD28, TBK1, GPR68, SALL1, GUF1, SULT4A1, PRPF19, PROM1, C7orf25, GREM1, RGS5, NCBP2, N4BP3, PLAG1, TAC1, AURKAIP1, EMCN, TNFRSF14, SLC35A5, PRDX4, TULP4, PRRC1, XPOT, MYOF, PSMF1, MRPL22, GGA2, KDM6B, TNNT3, COL5A3, ASCC3, RARRES2, LILRA2, ARFRP1, ZBTB1, KIF2C, LAS1L, SEC24A, STMN4, GNLY, DOT1L, PZP, PCK1, SPATA7

Column: 41598_2022_12610_MOESM2_ESM.xlsx-Supplementary_Table_S14-Unnamed_106
Caption: of patients in the BKT cohort are shown in Table 1 and Supplementary Table **S1**  Supplementary Tables
Genes (57): PRRC1, HMGXB3, MAPKAP1, TMEM87A, STAB1, SEC62, ICOS, TRIM9, SERPINF2, KIF26B, TNP2, TMEM165, PDE5A, GPSM3, ZNF358, TRAT1, ANKRD1, TRIM3, PMS2, RBP4, SCAP, MCF2L, HNRNPUL1, ABCB1, SETBP1, ZC3H7B, ARHGEF12, SOX18, FTCD, HPS4, CELA2B, ABT1, NPTN, TSSK2, ADO, SDC2, BAG3, CACNA1H, STRN4, UNC45A, MS4A6A, FERRY3, CHAF1A, OGFR, CCL16, CD93, HECW1, RAMP3, INPP4B, UIMC1, KDELR2, SPINK1, BTBD7, STX8, SMC2, CEP250, JAKMIP2

Column: 41598_2022_12610_MOESM2_ESM.xlsx-Supplementary_Table_S14-Unnamed_107
Caption: of patients in the BKT cohort are shown in Table 1 and Supplementary Table **S1**  Supplementary Tables
Genes (57): SUN1, MMADHC, USH2A, ABCB4, CRB1, IKZF3, ZNF358, RTN4, CXCR6, POGK, ADAM19, POFUT1, ROBO4, PON1, ELMO1, GPATCH2, SEC61B, TCEAL2, SLC16A8, YIPF1, GOLGA7, DLGAP5, FBXO22, SALL1, IFT38, GLMN, G6PC3, RER1, SRPX2, TTC17, PANK3, ADCK2, WWP2, PCDHGA11, MDN1, TAT, CLIC3, LILRB2, KLHL18, CLEC4A, PCDHA6, NEDD4L, ATF6, GLYAT, EXOC7, UBN1, MRPL40, LRRTM2, PREPL, SLC2A2, CORIN, GYG2, CA14, TSPAN7, CMPK1, GZMA, TRA2A

Column: 41598_2022_12610_MOESM2_ESM.xlsx-Supplementary_Table_S14-Unnamed_108
Caption: of patients in the BKT cohort are shown in Table 1 and Supplementary Table **S1**  Supplementary Tables
Genes (55): ABCB9, TRAIP, SHISA6, CPAP, LONRF3, TMEM50A, RWDD1, TRPC3, AAK1, MASP1, NPHP4, MELK, TUBA8, CSTF2T, ADIPOR1, VPS35L, BCKDK, RANBP6, FBXO24, TDRD7, SKIC3, MRTFB, PPCS, SEC61A1, EMILIN1, GZMB, SLC6A1, GPR137, SNAP91, KYNU, ZMYND11, NDUFB11, GPR171, POFUT2, GMEB1, VPREB1, LMAN2, SERPINA7, UBIAD1, AKAP13, IMPACT, SDC2, TTLL5, CLDN6, SIN3B, POLN, TNFRSF13B, SERPINA1, LAX1, UQCRQ, EFEMP2, CD300A, IRGQ, ANKS1A, CACNA1H

Column: 41598_2022_12610_MOESM2_ESM.xlsx-Supplementary_Table_S14-Unnamed_109
Caption: of patients in the BKT cohort are shown in Table 1 and Supplementary Table **S1**  Supplementary Tables
Genes (56): DIRAS3, PLK4, ZNF471, NPHP4, TMED10, COQ6, TREX1, PZP, SLC13A4, G3BP2, PMFBP1, CACNG3, GZMH, PRRC1, SLC16A6, INTS11, KCTD2, DNAJC16, ADAT1, GPR132, SERPINA4, CPA4, DAAM2, CLDN1, RNF186, ABCB9, RCAN2, MMADHC, CASS4, SLC10A1, STAB1, TRAPPC4, RALY, NCKAP1, SCRG1, CXCL13, METTL9, PRLR, CACNG5, CHST5, POMGNT1, LYZL6, FAM32A, ZNF208, CCDC40, UGT2B4, HAMP, TM2D1, SACM1L, TIMM22, SIN3B, SELENOP, SLC7A2, PPM1E, ZNF16, SAFB2

Column: 41598_2022_12610_MOESM2_ESM.xlsx-Supplementary_Table_S14-Unnamed_110
Caption: of patients in the BKT cohort are shown in Table 1 and Supplementary Table **S1**  Supplementary Tables
Genes (53): PRAME, NRBP1, L1TD1, CAND1, RBP3, ZNF214, TUBA1B, RET, TMEM39A, MTO1, YIF1B, AIPL1, MDN1, GABARAP, DNPEP, MCTS1, UBQLN2, CACNG4, KCTD2, SLC2A2, MRPL17, SLC49A3, TMED7, DIRAS3, GZMK, RLIM, CHST12, APOL1, CRLF1, RIGI, OR7A5, DNASE2B, POP4, UBE2L6, ARL2BP, TPX2, HNRNPA3, CCL27, ATP13A1, COPZ2, KCNAB1, SLC22A1, KDELR2, VPS54, HARS2, SERPINF2, CEP57, EXOC5, CTDSP1, DNAJC13, KIF14, IPCEF1, EPN2

Column: 41598_2022_12610_MOESM2_ESM.xlsx-Supplementary_Table_S14-Unnamed_111
Caption: of patients in the BKT cohort are shown in Table 1 and Supplementary Table **S1**  Supplementary Tables
Genes (53): SETD3, LMBR1L, SLC30A4, LSM14A, MATR3, EDC4, FXYD1, AKAP8L, ITM2A, PRKRIP1, TRIM32, POFUT1, SPINK1, RNASE4, YIF1A, CA14, IQSEC3, CSTF2T, MTCH1, FCF1, WASHC4, COL5A3, ADCK2, PDLIM3, SLC6A1, PRG3, DACT1, SLC24A2, GZMM, REM2, KLHL12, RPH3A, ACTR10, ARPP19, HSD17B6, MMRN2, DHRS3, MTHFD2, IL32, NCDN, KIAA1614, GLOD4, AP3B2, DCLRE1A, UFSP2, FBXO3, DCTN4, HRH4, STMN2, WDR45, SRRT, BEST2, MRPL15

Column: 41598_2022_12610_MOESM2_ESM.xlsx-Supplementary_Table_S14-Unnamed_112
Caption: of patients in the BKT cohort are shown in Table 1 and Supplementary Table **S1**  Supplementary Tables
Genes (54): SCARA3, SEC24A, CISD1, ACBD3, SCAMP2, FAM120A, SOX13, TRMT2A, CNIH4, ADAMTS2, CD93, COPS8, PCSK1N, DBF4, TXNL4B, FGF23, SLC7A11, PON1, FCF1, SPP1, MTCH1, CCDC88A, SAR1A, EDA2R, TAB1, G6PC3, CLEC1A, CCL16, WDFY3, DKKL1, ADAT1, RWDD1, ARL2BP, SUN1, RANBP9, REPS2, PDLIM7, PIP5K1B, SLC10A1, HIGD2A, STAP1, FBXO9, TAT, TRAPPC2L, FAM124B, NSUN3, KLK8, STX12, PRLR, TMEM184B, ABCB11, COPS4, HAVCR2, SEC63

Column: 41598_2022_12610_MOESM2_ESM.xlsx-Supplementary_Table_S14-Unnamed_113
Caption: of patients in the BKT cohort are shown in Table 1 and Supplementary Table **S1**  Supplementary Tables
Genes (53): FNDC3A, TRMT2A, TBC1D16, SLC22A1, MXRA8, CLDN17, RNF11, AHDC1, RPH3AL, SEMA3E, SERPINA7, SPIN1, PAPPA2, DDX47, TMED7, RSL24D1, LRRC3, HCK, DDX56, MKRN2, NCAPD3, ARPC4, AKR1D1, SIK3, LMTK1, THAP10, SEL1L, MTCH2, MTCH1, ARPC2, DISP3, RPUSD2, RNF113B, PRKD3, ERLIN1, NEU3, FBXO21, ZBTB7A, LTB4R2, PROZ, ELOVL1, KCNMB4, TCL1A, SPARCL1, MGAT4A, DCLRE1B, TRAPPC4, CLEC1A, SPEN, METTL3, PPP1R3C, CCDC40, STIP1

Column: 41598_2022_12610_MOESM2_ESM.xlsx-Supplementary_Table_S14-Unnamed_114
Caption: of patients in the BKT cohort are shown in Table 1 and Supplementary Table **S1**  Supplementary Tables
Genes (50): GABARAPL2, PRKD2, UGT2B4, ERC1, SULT2A1, MTCH2, RPUSD2, DCTN5, SLC1A1, OLFML3, QPCT, ISG15, PRX, VPS4A, CCDC90B, KYNU, RAD50, STX17, SPAG5, PROX1, PPFIA2, RALY, BMP10, SCG3, ADI1, BCAS2, BFAR, SEC11A, TSPAN13, SPINK1, ZNF426, CDC40, H2BC13, KDELR1, HEPH, MBTPS2, DNAI1, SLC30A5, ADAMTS3, IFIT5, MOSPD3, TXN2, SRRT, LILRB1, RNF167, CIAPIN1, SETX, KIF2C, HK3, DDX47

Column: 41598_2022_12610_MOESM2_ESM.xlsx-Supplementary_Table_S14-Unnamed_115
Caption: of patients in the BKT cohort are shown in Table 1 and Supplementary Table **S1**  Supplementary Tables
Genes (50): MAPKAP1, FBXL8, CNKSR2, SLC2A2, WDR11, ACAP2, PCDH12, FN3K, GREB1, GMPR2, AZIN1, FAF1, MAGEF1, REC8, UNC5C, DNAJA2, TAT, KDM6B, PSMD14, MAST1, SPP1, SNX13, APOL1, MRC2, ZDHHC24, QPCT, UCHL5, NPTN, ZFTA, RASL10A, HUNK, RCN3, MBOAT7, SYNJ1, CD300C, PGLS, EIF3L, VPS4A, VPREB3, TM4SF5, GAL3ST1, HLA-DQA1, TOR1AIP1, GPKOW, STX18, SERINC3, PXMP2, YIF1B, SRPRB, IBTK

Column: 41598_2022_12610_MOESM2_ESM.xlsx-Supplementary_Table_S14-Unnamed_116
Caption: of patients in the BKT cohort are shown in Table 1 and Supplementary Table **S1**  Supplementary Tables
Genes (50): GFPT2, CACNA1G, SLC10A1, SIT1, NEU3, ABCB11, PRDM14, ZMYM1, LILRB5, HS3ST3B1, FSCN3, C7orf25, SLC39A6, ACTR10, GANAB, FAIM2, ACBD3, GLMN, ANAPC2, SERPINA7, MAEA, FKBP10, ZFYVE16, KLRG1, MLH3, HSD17B6, TINF2, PODXL2, THUMPD1, POM121L2, HDHD5, NR1H4, RNF113B, AKR1D1, RARRES2, TRNAU1AP, P2RY13, STAB1, PADI4, TCTN3, RWDD1, WDR13, SPTBN5, ZNF771, LONRF3, SPOCK2, SIPA1L3, ATP6V1D, PRKD2, OS9

Column: 41598_2022_12610_MOESM2_ESM.xlsx-Supplementary_Table_S14-Unnamed_117
Caption: of patients in the BKT cohort are shown in Table 1 and Supplementary Table **S1**  Supplementary Tables
Genes (49): TAS2R14, TCEAL4, RNF144A, RBP4, ASTE1, SCG3, ABCB11, MRPS28, PARD6A, POMP, EIF2AK1, KLHL18, TBC1D10B, ICOS, RWDD1, IMP3, MAGEF1, TDO2, RAB35, SULT2A1, FBXO11, KBTBD11, TRMT112, C7orf25, DDN, FBXL4, NECAP2, VSX1, STX12, SLC17A4, SCFD1, HS3ST3A1, RUVBL2, ATG9A, ZBTB32, SLC22A1, CLSTN2, PUF60, EMCN, TMED10, NXF3, ARHGAP26, ADAM7, CD96, TUT1, GAPDHS, PPIH, INA, TREM1

Column: 41598_2022_12610_MOESM2_ESM.xlsx-Supplementary_Table_S14-Unnamed_118
Caption: of patients in the BKT cohort are shown in Table 1 and Supplementary Table **S1**  Supplementary Tables
Genes (48): SALL1, ATP6V1D, MORC1, WNT16, PGLS, MYOF, FBXO22, ABCB9, CHST8, FOXD3, AKAP4, TFPI, ACTL7A, CALY, GIT1, SLC17A2, SF3B4, SPINK1, UFC1, EMILIN1, MIOS, ANAPC2, CACNA2D2, TRIM14, TBC1D17, OGFR, GPKOW, ARHGAP15, MRPL9, BTBD1, XYLT1, PFDN6, EXOC7, HS3ST3A1, TAT, ZNF117, IDO1, FSTL4, CHD9, AHNAK, EDIL3, PCDHGB5, CMPK1, ABCF3, ANKS1A, SBK1, PROZ, TPX2

Column: 41598_2022_12610_MOESM2_ESM.xlsx-Supplementary_Table_S14-Unnamed_119
Caption: of patients in the BKT cohort are shown in Table 1 and Supplementary Table **S1**  Supplementary Tables
Genes (49): RPS6KC1, SLCO1B1, HMGN4, GPKOW, TM4SF4, NCDN, GPR171, SLC35E1, SERPINA7, SLCO1C1, PCDHGA1, SLC38A12, MAP4K5, BTBD8, ZEB2, CDH19, DNAJC13, TACC3, CHST12, ZC3HAV1, ERGIC3, LSM1, FAM32A, LRRC17, CHMP4A, TRAPPC4, TM2D1, REC8, ISCU, SPP2, CPNE6, SDC2, ZKSCAN3, ACTL6B, SPATS2, PTPRT, MRPL15, PDIA2, UBR2, SCG3, ETAA1, IFNG, ALDH1A2, KYNU, HP1BP3, GLT8D2, SOX18, HPS5, FTO

Column: 41598_2022_12610_MOESM2_ESM.xlsx-Supplementary_Table_S14-Unnamed_120
Caption: of patients in the BKT cohort are shown in Table 1 and Supplementary Table **S1**  Supplementary Tables
Genes (48): ZC3H14, FAM120A, AHDC1, NXPH3, SLC2A2, SLC49A3, RNF11, PDE11A, SLC12A8, GATAD2A, IGSF6, SELENBP1, PHOX2B, RTRAF, FARP2, EID1, RABGEF1, SVEP1, FBXL5, UFC1, SERHL2, DDX4, RNPEPL1, SULT2A1, SNW1, PNMA3, BTN3A3, TTR, EIF3M, GPR173, SIN3B, ACSL6, ARL4C, RACGAP1, TREX1, SEC61G, GNLY, SLC22A7, UBE2Q1, CABP5, CNIH4, MPIG6B, SPATS2, OSTM1, RAB33A, TDO2, DDA1, ROBO4

Column: 41598_2022_12610_MOESM2_ESM.xlsx-Supplementary_Table_S14-Unnamed_121
Caption: of patients in the BKT cohort are shown in Table 1 and Supplementary Table **S1**  Supplementary Tables
Genes (49): MYL9, NPTN, CLEC1A, NRXN3, GADD45G, SMC2, TFEC, ULK4, EIF3K, FAIM2, MSLN, SLC16A8, SLC43A3, SLC6A1, CREB3L1, TNFRSF13B, ANO2, G6PC3, SAR1A, ANP32B, TMED9, SLC25A38, SAC3D1, TM4SF4, DCTPP1, WASL, IKZF1, CUTA, RNF167, TBX21, MIS12, USP36, FBXO38, SEZ6L, PTPN18, DNAJC13, UGT2B4, F11R, OTULINL, SCRG1, RAX, TAT, PODNL1, MRPL20, TM4SF5, AMBRA1, TMEM59L, XYLB, SLC25A32

Column: 41598_2022_12610_MOESM2_ESM.xlsx-Supplementary_Table_S14-Unnamed_122
Caption: of patients in the BKT cohort are shown in Table 1 and Supplementary Table **S1**  Supplementary Tables
Genes (49): TBL3, COL5A3, QRSL1, IL10RA, HDHD5, SMPX, TCEAL4, TBC1D16, ELAC2, MRPS16, SLC10A1, LRTM1, DEF8, NR1H4, POLA2, LRRN3, NRXN1, SLC38A3, UGT2B15, NAMPT, TTR, HTR3B, GPR171, C6orf62, TOR1AIP1, WASHC4, TSSK2, FNDC3A, IMPACT, MAGT1, IMP3, MAP7D1, CIZ1, RAB21, RIPOR1, CXCR6, SIGLEC9, SPON2, ERGIC3, GMIP, KLK14, SND1, ATP6V0A4, SLC35D3, LYPD1, B3GALT5, CCDC121, CYSLTR2, SERPINA7

Column: 41598_2022_12610_MOESM2_ESM.xlsx-Supplementary_Table_S14-Unnamed_123
Caption: of patients in the BKT cohort are shown in Table 1 and Supplementary Table **S1**  Supplementary Tables
Genes (47): SUN1, DLC1, LMOD1, IL12B, TBC1D9B, UGT2B4, COQ2, SLC22A1, TFR2, CDV3, FNBP1L, WDR73, TBX21, CLEC1A, SLC17A4, PPIL2, SVEP1, VIL1, GMEB1, ZNF639, ZBTB32, FHL5, SLC27A5, HSPB7, USP48, USP39, TNFRSF12A, MRPS28, DENND1A, RASIP1, AKAP7, DERA, PLXNC1, GPRC5D, MRPS33, NEUROD4, SLC24A2, POSTN, UBA5, RIC8A, SLC38A1, KDM6B, RIOK2, EXOC2, CDON, IRF2BP1, DIPK2B

Column: 41598_2022_12610_MOESM2_ESM.xlsx-Supplementary_Table_S14-Unnamed_124
Caption: of patients in the BKT cohort are shown in Table 1 and Supplementary Table **S1**  Supplementary Tables
Genes (49): GLT8D1, VTN, NUSAP1, SAMSN1, CDKN2AIP, IL16, UGT2B15, ADM2, GPKOW, PI15, ERC1, PTGES3, IFT56, THPO, GIT1, SPINK1, WSB2, SPTBN5, HMG20B, GABBR2, SIK3, VENTX, LIPT1, OSBPL9, SMAP1, ENOX1, GORASP2, DAZAP1, SOSTDC1, GEMIN7, SLC27A2, TMEM184B, PLK4, BFAR, SLC17A2, PCTP, RDH11, KLHDC4, SERHL2, ZDHHC24, RIN2, TMEM39B, SLC30A10, NES, SLC61A1, ABRAXAS2, MYL9, NR1I3, TUBG2

Column: 41598_2022_12610_MOESM2_ESM.xlsx-Supplementary_Table_S14-Unnamed_125
Caption: of patients in the BKT cohort are shown in Table 1 and Supplementary Table **S1**  Supplementary Tables
Genes (48): VPS4A, LRRC59, GP6, IFT46, HEYL, CLPX, TESK2, ACOX2, SPP1, VIL1, IFITM2, POP4, CHST8, GPRASP1, GPSM3, TMED9, BIN3, IL18RAP, MMRN2, ZCCHC4, PRMT7, TMPRSS2, NR2E3, LAP3, GLIPR1, DNAI1, MRPL15, ZMYND10, SETDB1, CCNP, TTC22, DNM3, ZNF358, MS4A6A, MED13L, SLC25A32, GMPR2, HDHD5, MAST2, SLCO1B1, MGRN1, AMBRA1, AGPAT5, ZNF549, SLC17A7, HAAO, ANAPC13, UCHL5

Column: 41598_2022_12610_MOESM2_ESM.xlsx-Supplementary_Table_S14-Unnamed_126
Caption: of patients in the BKT cohort are shown in Table 1 and Supplementary Table **S1**  Supplementary Tables
Genes (48): PADI2, SHC2, EXOC2, FAM174C, AP1AR, TTPA, PCDH12, CRTAM, CHMP4A, CLEC1B, PAPOLA, KLHL11, SAMSN1, NPLOC4, PCDH17, ADAMTS12, IL2RA, EML3, TIPRL, NKIRAS2, ARMC7, SLC45A2, SEC11A, KLHDC4, TDRD7, SLC16A11, ARPP19, VTN, CIAO2B, SSX3, GPNMB, POSTN, FAM124B, CNIH4, TSLIG3A, SLC22A7, AKR1D1, TBL2, PGLYRP4, MTMR14, FOXB1, JAKMIP2, NFU1, SNX13, SRPRB, LARP7, KMO, CCDC33

Column: 41598_2022_12610_MOESM2_ESM.xlsx-Supplementary_Table_S14-Unnamed_127
Caption: of patients in the BKT cohort are shown in Table 1 and Supplementary Table **S1**  Supplementary Tables
Genes (48): NDOR1, FILIP1L, COQ3, ACAP2, ABCA6, PLA2G4C, TRABD, GADD45G, SUB1, ACOX2, EDC3, GPR171, NOP10, PCID2, LEF1, ZNF821, CISD1, IFI44, IL2RB, EDA2R, UTP20, VN1R1, ELMO1, GORASP2, SYNPO2L, SLC30A3, NDUFAF4, COMMD9, SNX5, UGT2B4, SULT2A1, DBF4, TM2D1, SNX13, ZNF668, SIX2, PHLDB1, CCDC69, CEND1, CACNG3, PIAS4, NSD1, IFT25, ALKBH4, UBIAD1, PANK4, DPY19L4, MRPS22

Column: 41598_2022_12610_MOESM2_ESM.xlsx-Supplementary_Table_S14-Unnamed_128
Caption: of patients in the BKT cohort are shown in Table 1 and Supplementary Table **S1**  Supplementary Tables
Genes (46): ANKRD10, SERP1, SYNPO, IQGAP2, ANKRD40, HERC5, SNAP91, RIC8A, NDOR1, ANGPTL3, ZBP1, TAT, PADI4, PANK2, MCTS1, DNPEP, GRPEL1, MYCT1, CIAO2B, TACC3, HSD17B6, PLA2G4C, F11R, TBX21, GIMAP4, CNNM2, CISD1, IL3RA, MYOF, TAOK3, WBP11, HRH4, UNC45A, CCDC90B, NOL6, STIP1, STRN4, GANAB, DDO, KLHL9, SOX30, SLC38A3, DBF4, SCG3, PLK2, CNGB3

Column: 41598_2022_12610_MOESM2_ESM.xlsx-Supplementary_Table_S14-Unnamed_129
Caption: of patients in the BKT cohort are shown in Table 1 and Supplementary Table **S1**  Supplementary Tables
Genes (47): ANO2, C11orf58, SAP18, SERPINA7, NID2, SKAP1, MYL11, MYL12B, MRPS16, ZNF407, BIN2, PLA1A, DDX25, CD244, STMN4, GFOD2, RUFY1, PVRIG, IFI44L, DPP8, SCFD1, ACOT9, CDKN2AIP, RPP38, ARHGEF16, SLIT1, APOL1, MMP24, ZNF415, KIF2C, IRF4, SLCO1B3, TBL2, REEP4, SDS, NOL6, SPDYE6, ASCC1, NKRF, PCDHGB5, STX12, RIC8A, HSD17B6, IFT25, PILRA, GNMT, SLC5A7

Column: 41598_2022_12610_MOESM2_ESM.xlsx-Supplementary_Table_S14-Unnamed_130
Caption: of patients in the BKT cohort are shown in Table 1 and Supplementary Table **S1**  Supplementary Tables
Genes (46): UBXN1, DBR1, CHP2, LRRC42, NUP62, ITGAL, URM1, POFUT2, EPN1, CNTN6, TRPV2, C2orf42, SNX10, IL17RA, TDO2, SKAP1, ULBP1, ZNF787, NPC1L1, TSBP1, MRPL17, CORO2B, EMCN, RBPMS, MLH3, PCNP, SLITRK1, CLEC4A, RNF126, NCKIPSD, SPCS1, SLC27A3, RNF25, HNRNPA0, SRPRB, FCN3, TNIP2, ARMC1, SLC27A5, GLMN, SLCO5A1, AHNAK, NFASC, BEX1, IQCC, VNN1

Column: 41598_2022_12610_MOESM2_ESM.xlsx-Supplementary_Table_S14-Unnamed_131
Caption: of patients in the BKT cohort are shown in Table 1 and Supplementary Table **S1**  Supplementary Tables
Genes (45): PCDHB11, C21orf91, GMIP, MYG1, HAUS3, SMG5, ECPAS, CEP55, DKKL1, THAP4, HSPB6, HSD17B6, HPGDS, NME7, BTBD7, NAT8, TFPI, USP47, PLAAT3, SEC61A1, ZFC3H1, UIMC1, EBF2, FRMD8, SULF1, VNN1, METTL9, BCL2L13, GRWD1, MS4A5, ITGAX, PGLS, COPS5, SLC27A2, PVRIG, CIT, SOX18, OSGIN1, SPATS2, CD300A, TRMU, SAP30BP, THAP11, FRS3, TUBB1
